Source: Rummagene, which extracts columns of genes from supplementary tables. Genes are given as human symbols even where the study used another organism, and not in the table's order.

Genes (43): DDX1, DDX10, DDX11, DDX17, DDX18, DDX19A, DDX19B, DDX20, DDX21, DDX23, DDX24, DDX25, DDX27, DDX28, DDX31, DDX39A, DDX39B, DDX3X, DDX3Y, DDX4, DDX41, DDX42, DDX43, DDX46, DDX47, DDX49, DDX5, DDX50, DDX51, DDX52, DDX53, DDX54, DDX55, DDX56, DDX59, DDX6, DDX60, DDX60L, EIF4A1, EIF4A2, EIF4A3, RIGI, SKIC2
Column: 12672_2024_1204_MOESM2_ESM.xlsx-Sheet1-Unnamed_1

Paper: PMC11297014
